Source: Rummagene, which extracts columns of genes from supplementary tables. Genes are given as human symbols even where the study used another organism, and not in the table's order.

Genes (11): BBS9, C12orf57, C2, C3, C4A, C5, C6, C7, C9, PLAC8, SUPT20H
Column: foods-13-01575.nxml-Table_1-Peaks

Paper: PMC11121725
